Paper: PMC9168076
Gene lists read by software from the paper's tables and supplementary files (Rummagene). Names were converted to human gene symbols, whatever the organism studied; row order is not kept.

Column: Data_Sheet_1.XLSX-Annotation-MyList; Data_Sheet_1.XLSX-Annotation-Gene_Symbol
Caption: change values of >1 as well as a significance threshold of P < 0.05 (**Supplementary File 1**)  113 significant DEGs related to obesity  Click here for additional data file
Genes (113): VCAN, THY1, CDH20, BICC1, AASS, FASN, MAFB, GPHN, FCER1G, AZGP1, NPL, PEMT, DNASE2B, GCNT2, CCDC28A, CDKN2C, F2R, PIK3AP1, ODC1, CLIP1, CETN3, MXRA5, HYOU1, ABCC1, SLC27A2, SIK2, TMEM176A, MRS2, ALPK3, FILIP1L, CCL18, ITGA3, CRLS1, CHSY3, STOX1, GRIN2B, CALCRL, CD163L1, ANG, SIRT1, SPTAN1, LCP1, ADH1C, CCL4, FAT1, CDH11, INMT, FGF10, IL1RN, CD14, RCN3, CAPG, RAB3C, TMEM100, MGP, AUH, MAP3K5, LIN52, ZNF594, LRRC59, EGFL6, MS4A14, COX7C, TSC22D3, CORO1A, KLKB1, ASPN, ADSS1, PLEK, CIDEA, SLC41A2, CCL3, SPP1, RGS1, CHI3L1, FAP, H3C11, RRBP1, TLR1, ADGRB3, MPP1, ARPC5, GPRIN3, ACSS3, PLA2G7, DAPK2, CP, RNASE6, UCHL1, PCBD1, CA3, LHCGR, HLA-DRA, VAMP8, CYP4B1, PDLIM1, FRMD4B, HIBADH, P2RX6, CFHR1, CPVL, TXNRD1, C3AR1, RAP2A, RAI14, MOXD1, RGL1, LAMB2, MYOC, GZMK, HLF, FXN, PHYH
